Paper: PMC12291703
Source: Rummagene, which extracts columns of genes from supplementary tables. Genes are given as human symbols even where the study used another organism, and not in the table's order.

Column: animals-15-02135.nxml-Table_6-Gene_Symbol
Genes (20): HSPA1L, TRIM15, SOAT2, SLC34A2, C6orf47, PRNP, STARD4, APOA4, PDE9A, MT-CO1, NOS2, ZNF830, MLKL, ANKS4B, MS4A18, MT-ND6, CDC42SE2, SLC10A2, AREG, OXSR1

Column: animals-15-02135.nxml-Table_7-Gene_Symbol
Genes (19): RBM15, NYAP2, RAB11FIP1, GNA13, CMTR2, AGGF1, CRAMP1, ISG20, CCL19, PGAM1, CCND2, ZBTB33, PRR15, CCL8, DUOXA2, DUOX2, ASS1, SOCS3, CES2
